Paper: PMC7783809
Gene lists read by software from the paper's tables and supplementary files (Rummagene). Names were converted to human gene symbols, whatever the organism studied; row order is not kept.

Column: main.nxml--Gene
Caption: of evidence 1A, 2A and 2B. The summary of findings has been highlighted in **Table 1**  PharmGKB output for DMEs and Transporter variants detected in the studyCYP3A5VKORC1UGT1A1CYP4F2CYP2C19DPYDCYP2D6SLCO1B1CYP2C9TPMTABCB1CYP2B6ABCG2
Genes (13): CYP4F2, VKORC1, SLCO1B1, UGT1A1, CYP2C19, CYP2C9, CYP2D6, DPYD, CYP3A5, ABCG2, CYP2B6, ABCB1, TPMT

Column: mmc1.xlsx-Sheet1-Gene
Caption: Supplementary data 1
Genes (97): UGT2B15, CYP2C19, SLC31A1, CYP1A1, CYP3A4, SLC22A4, SLC15A1, FMO2, SLC22A3, CYP2C8, HNF4A, AMPD1, SLC47A1, SLC22A6, PON1, DPYD, ITPA, SLC10A1, CBR3, CYP4F2, MTHFD1, DHFR, SLCO1B3, CYP1B1, ABCC1, DRD2, ADRB2, ATIC, SLCO1A2, UGT1A1, GGH, SLC10A2, CYP2D6, SLC22A1, CES4A, UGT1A9, CYP2J2, POR, TYMS, NR1H2, TPMT, NQO1, HNF1A, GSTP1, SLC19A1, NAT1, CYP3A5, ABCB11, SLC47A2, CYP2B6, UGT2B7, FMO1, NAT2, SLC22A7, ABCC5, VDR, CDA, ABCC3, UGT1A6, COMT, CES1, ARNT, GSTT1, NR1H3, MTHFR, AHR, CES2, UGT2B17, NR1I2, CBR1, ADRB1, SLC22A9, SLC51A, GSTM1, NR1H4, NR1I3, SLC22A2, SLCO1B1, SLCO2B1, PPARA, CYP2C9, SLC22A8, VKORC1, SLC15A2, UGT1A4, FMO3, UGT1A8, ABCG2, FPGS, AOX1, PPARG, CYP1A2, ABCC4, SULT1A1, ABCC2, ABCB1, TYMP
